Paper: PMC11931898 (part 1 of 2)
Source: Rummagene, which extracts columns of genes from supplementary tables. Genes are given as human symbols even where the study used another organism, and not in the table's order.

Column: rmdopen-11-1-s001.pdf-61-Gene_name
Genes (17): TPP1 CDH2 CDH5 EIF2B3 SNRPA NRBP1 FKBP11 SEL1L RAE1 TTN STK24 STAM P4HA2 EPS15 ITGA3 PNN CISD1

Column: rmdopen-11-1-s002.xlsx-ATA_vs_HC-converted_alias_ENSEMBL_ID
Genes (587): SNTB2 HSPA1A ITGB1 MTPN GPS1 PDLIM1 PHB2 IPO9 NONO BPNT2 EIF3B MAPK1 APMAP PSMB5 PDXDC1 ACAT1 XRCC5 SNCG WASF2 RHOA DAZAP1 ANP32A SFPQ PSMD2 EIF3A PGRMC1 SF1 SEC23IP ELAVL1 ACIN1 NSFL1C NAA10 FKBP5 TMEM43 EHD1 CARHSP1 DCTD HADHB RBM4 SH3GLB1 RUVBL1 RAC2 SAR1A ACOT7 CLTA HIBADH ACTB YLPM1 SH3PXD2B UBA2 SRPK1 KRT6B SLC27A4 EZR RBMS1 NNT PCMT1 DNAJC8 ST13 GRPEL1 DDX3X SNRPA CSNK1A1 NT5E CACYBP FARSA HNRNPA3 AHNAK BSG TJP1 TARDBP ORMDL2 EIF4G1 AIMP2 DTYMK DDB2 UCHL3 EWSR1 TOP1 NANS ARPC1B MAPRE1 PLEC RBBP7 YTHDF3 BASP1 DDRGK1 TUBA1B RPS7 RPS27L PSMA3 SEPTIN2 ALYREF U2AF1 ATP6V1G1 CTNNA1 UBE2K SUGT1 NAMPT PECAM1 HSPH1 PGLS DDX6 TTN ACTG1 RPS19 EXOC4 NUFIP2 AKR7A2 SRI NPEPPS PSME1 CRK ECE1 FLNA FXR2 HNRNPK PSMB1 CFL2 ABCF1 EIF2B5 CEP170 NUDT5 NUP98 SRPRB VPS26A PSMD9 DPYSL2 FDPS LETM1 SPARC COPB1 CBX1 ACTR3 PPM1F SEC61A1 CASP3 IMMT RAB11A RPL37A SPTLC2 HNRNPUL2 TP53BP1 ABCE1 KLC1 NUDC EEF1D PLBD2 MMRN2 UQCRH SF3A2 SERBP1 RPS23 VPS35 CDV3 TXNRD1 ARPC2 RALB DDOST LGALS1 PRDX4 KPNA1 SNRPD3 ECH1 EIF2B4 CTSC KLC2 ANXA2 FKBP9 CHMP1A GANAB STRAP PDLIM5 FUBP3 FKBP1A YWHAG RPS10 RPS12 RPS16 FXR1 CDH2 RBFOX1 DPP3 VPS16 SLC16A1 SEC13 VDAC3 RSU1 STX3 APP PRRC2C ESYT1 ENO1 PTBP1 WDR1 UBE2V2 DPP4 SHANK3 SSR4 PSMD1 NDUFA10 ARHGEF2 FKBP2 RPS14 HSPA5 SNX5 BPNT1 STIM1 WARS1 EIF6 STXBP1 PARK7 ITPA PHGDH MAGOH ACTR2 CORO1C PCBP1 TXNDC5 RABAC1 RPL26 SH3GL1 TIGAR PAFAH1B1 IDE RAB6C RPA1 RNH1 MAT2B COX5B SF3B1 RAC1 RAB6A ADAR METAP2 MGST2 CRIP2 RAB3GAP1 EIF4B CANX CFL1 ANPEP UBL5 SF3B4 ESAM FUBP1 RBMX RPS3 EIF2S3 DNASE1L1 GBE1 PSMC4 PFDN5 VAMP5 G3BP2 PNP PSMA6 RPLP2 LUC7L NSF NES ANXA1 EHD2 P4HA1 FAM114A2 HSP90B1 ENO2 PNN HSD17B4 GLUD1 IQGAP1 MT2A NDUFA9 CD93 FUS PGD PLAA UPF1 UGP2 RPL4 PRPF40A RBBP4 PPIB NRBP1 NDUFA13 PLOD3 RAB7A ITGB3 TPM1 ACAD9 HNRNPD ARCN1 PSPC1 GART TPP2 LSS UBXN4 SRSF4 DPM3 FKBP11 MBOAT7 PSMD10 EPB41L2 CISD1 C1QBP LONP1 FERMT3 STIP1 PRKACB HK1 PSMD4 SSR3 FEN1 VDAC1 EIF2B3 ERAP1 RAB1A SGTA TUBA1A MRPL1 LRRFIP1 AHNAK2 EEF1G SAFB2 NAGK DIABLO CYB5B TPP1 TMSB4X OAT RPS28 CSRP1 PPP2R2A CCDC6 PLOD1 PITPNA TPM2 PXN LTA4H PON2 CIAO1 SRP68 FBL ERGIC3 CD44 STMN2 AP2M1 LAMP1 GRN VDAC2 ANXA3 HMGA2 PA2G4 HINT1 PSMB3 PCYT1A DCD HNRNPA2B1 ECI2 SNRPB2 CS SCYL1 UQCRC2 ZNF428 SRSF2 YBX1 HEXB RHOC UGGT1 SPCS2 PPP1CA STT3A STAM DNAJC3 RPS18 EIF3H ACOT2 NPM1 CISD2 CUL4B TM9SF2 SLC25A11 RBM25 HMGN1 PPP1CB MYL12A PVR DSTN ETHE1 HMGA1 TNS1 PLIN3 NDUFS8 GNB4 RBM12 HACD3 PCYOX1 AKR1A1 LSM3 PSMB7 TMED10 DCTN2 IFI16 EMC3 RPL36A XPO1 EIF4A3 RPS27 DNAJC7 MYDGF DPYSL3 MLEC TPM3 YARS1 MCAM NNMT CAV1 RPL28 PAK2 SNRNP70 ZC3H15 RALA ITGA3 GSTO1 DCTN1 SUCLG1 HNRNPM RAE1 ATP6V1H COPS4 RPL18 SAP18 S100A10 ATIC HNRNPH3 AK2 AIMP1 PFKM ARHGDIA DGKA NEDD8 LDHA SEPTIN9 ILK CNOT12 VAT1 NUP155 GTPBP4 SDF4 ERGIC1 PCBP2 S100A6 HSPE1 TAGLN2 SEL1L CAP1 RAB8A ZNF185 BTF3 HMGB2 DDX3Y SSB ENG KRT6A FLOT1 CTSA SLC25A3 PYGB LXN SULT1B1 RPL6 RPS4X CORO7 RCN3 HNRNPC EPS15 LARP1 PPP2CA TMED1 GCLM KRT5 SPATS2 RPN2 RPL35A CKAP4 PGRMC2 FASN ETFB TXNDC17 SNRPD1 PSMA5 STK10 PSIP1 ENO3 ARHGDIB EIF4A2 HDLBP CLIC4 PRDX3 DHX9 EIF2S1 API5 CBX3 UBE2N MARCKS FAM114A1 FN3KRP TST RTCB SERPINE1 TMED7 EIF3E RPL13 NUMA1 CNDP2 SRRT PCNP SUCLA2 VPS29 SDCBP LMAN1 RPS4Y1 PFAS PSMD7 PTPN1 PLOD2 MVP PPIA UQCRC1 FAM50A ALDH18A1 SSBP1 PFN2 RDX PDIA3 APEX1 STK24 LMNB2 HNRNPA1 CHID1 RAB1B STX7 CDH5 CALM3 IARS2 CTNNB1 KPNB1 PARP4 SRSF3 PPA1 ITGAV TBCA EFEMP1 RAB5C HSPD1 COX6B1 ADSS2 MRPL49 KRT2 KRT1 OCIAD1 COMT TUBA1C BAG3 DLST LGALS3 SAFB CLU RCN2 EIF3C PLCG1 P4HA2 CTBP1 RPL9 RIC8A RPL22 PSMD13 CD81 SMAD3 RPS6 RAB21 NUCKS1 FLNB TMEM41B RNF213 GFPT1 HYOU1

Column: rmdopen-11-1-s002.xlsx-ATA_vs_HC-Gene_name
Genes (608): CFL2 NARS1 PSMD7 FEN1 RCN3 RAC2 GTPBP4 TBCA ALDH18A1 CANX IFI16 NUP98 VDAC2 UBE2N TMSB4X NDUFA9 YWHAG KPNA1 HACD3 IARS2 MMRN2 KLC2 DPP4 AHNAK SRPRB PSMB1 NES ADAR RACK1 RPL22 SLC25A3 MGST2 U2AF1 NNT WDR1 FARSA PPM1F ANP32A CCDC6 RBFOX1 NDUFS8 SAP18 VPS26A DPP3 HNRNPD SF3A2 HMGA1 PSMD1 DDB2 SAR1A HK1 HDLBP CYB5B GRN SEC13 AARS1 CKAP4 RAB21 SDF4 MT2A TPM1 EFEMP1 STXBP1 ATP6V1G1 PSMA5 DNASE1L1 SRPK1 RARS1 SRSF3 ABCF1 SNCG METAP2 DPYSL2 BAG3 TXNRD1 ARPC2 PSMC4 RPS19 CLU PCNP ITGA3 AIMP2 SLC27A4 DCTN1 TXNDC17 HNRNPA3 ESAM UBA2 ACTB ARCN1 LDHA SF3B1 ZC3H15 RPS27 EEF1G RPS27L S100A10 FXR1 SGTA SHANK3 PGRMC1 SEC61A1 MYL12A RPS14 RNF213 EIF3E P4HA1 EIF2B4 DDOST LARP1 DCD AP2M1 PLOD2 SNRPD3 EPS15 SNX5 CTSC FDPS PNP CRK PCBP2 LSS PTBP1 ENO1 CORO7 KRT6A CAP1 RPS3 PYGB PRPF40A RCN2 RPS16 PPIB EIF3H UBE2K CHID1 KRT6B CS LMAN1 RAB5C RPL6 EIF4G1 EWSR1 EIF4A2 CDH5 TMED10 DCTD VDAC1 ECE1 LONP1 RPL28 PRRC2C YLPM1 ITPA BASP1 PPP1CB ENG COX5B ECH1 PLOD3 ACAT1 PON2 NUDT5 HNRNPC DNAJC8 CAV1 RPS10 TUBA1A CAVIN1 PRKACB NSF SRI RALA AKR7A2 IQGAP1 CDV3 CUL4B FLNA PFDN5 TMEM41B PAFAH1B1 NUDC GSTO1 HYOU1 SDCBP PDIA3 RPS7 RAB7A RPLP2 FUBP1 TAGLN2 HSD17B4 STK10 KLC1 FAM114A2 LTA4H STAM RALB SPCS2 PFN2 ERGIC1 NANS SF1 PPIA PSMD13 DDX3Y CISD1 FLOT1 ETFB TJP1 TST COPB1 G3BP2 CTBP1 TIGAR RAB6A EIF6 RPL13 ORMDL2 RPL36A ITGB1 GFPT1 AIMP1 RBMS1 EIF4A3 XPO1 PGD RBM12 ERGIC3 ANXA3 CDH2 CRIP2 ARHGDIB AK2 MAGOH DHX9 CALM3 SERBP1 CACYBP LXN RPS18 LUC7L RPS28 PLIN3 RBM25 FKBP9 KRT5 NUCKS1 ACOT7 NEDD8 PGRMC2 PLEC HADHB IMMT GLUD1 MCAM RBMX STK24 SNRPD1 ILK ITGB3 NDUFA10 BSG RAB1A PLCG1 COX6B1 RPL9 FKBP11 CLIC4 ENO2 RPL37A PSMD4 H1-5 CARHSP1 RPS12 CASP3 DNAJC3 S100A6 EIF2S1 TPP2 ATP5F1A SERPINE1 CSRP1 RNH1 DPM3 DAZAP1 FKBP1A RPS6 SNTB2 MBOAT7 CHMP1A TNS1 MT-CO2 SMAD3 EEF1D RPL35A HIBADH LAMP1 SPARC STIP1 RTCB CFL1 PSME1 SSBP1 TOP1 HINT1 STIM1 EIF2B3 RAE1 PSMB5 YTHDF3 HNRNPH3 SUCLA2 RIC8A UBXN4 RABAC1 OAT STX3 CNDP2 FAM50A SLC25A11 NDUFA13 PSIP1 IARS1 SRSF4 EHD2 PFAS PSPC1 PTPN1 PDLIM5 DSTN LRRFIP1 TMED1 ANXA2 STMN2 SRRT LSM3 BPNT1 VPS16 VPS35 PLAA SFPQ PLBD2 SPTLC2 NECTIN2 SNRPB2 NAA10 ERAP1 RPA1 PSMD9 SAFB APMAP TXNDC5 WASF2 PRDX3 EIF2B5 TM9SF2 UBL5 GET3 SCYL1 RAC1 RAB8A MTPN HSPA5 PNN ALYREF DLST XRCC5 RAB6C TP53BP1 NRBP1 PPP2CA EIF3A ERO1A CISD2 UGP2 SSB DGKA NAGK PPP1CA NT5E VPS29 PAK2 PSMD2 NUP155 DDRGK1 STT3A EPRS1 PLOD1 HNRNPM STRAP AKR1A1 SUGT1 HNRNPUL2 P3H1 EIF2S3 RPS4X UPF1 TPP1 CD93 RSU1 RAB3GAP1 FUBP3 PDLIM1 ACTR2 RBM4 PCYOX1 SEC23IP VAMP5 SH3GLB1 PITPNA UQCRH COPS4 ITGAV KIFBP ARHGEF2 EPB41L2 RBBP7 UBE2V2 HSPD1 PCBP1 RPL26 TUBA1B ADISSP HSPH1 LGALS1 SSR4 TMEM43 DDX6 CORO1C NPEPPS P4HA2 PSMA3 ESYT1 ATIC CTNNA1 IDE PVR RBBP4 OCIAD1 EZR VAT1 C1QBP MRPL1 CIAO1 PRDX4 EIF3B ST13 ELAVL1 FASN GCLM ACTG1 FERMT3 NNMT IPO9 TPM2 PARP4 RPN2 TARDBP SPATS2 CD81 EIF3C PA2G4 MYDGF ENO3 ACAD9 FUS ECI2 PARK7 APP ACIN1 ANPEP RDX ACOT2 SH3PXD2B CNOT12 HMGA2 HMGB2 STX7 PCMT1 CTNNB1 CD44 CTSA PSMD10 NONO SKIC8 FXR2 GNB4 VDAC3 SF3B4 HNRNPA1 UQCRC1 PPA1 ABCE1 ARHGDIA GART SSR3 KRT1 PPP2R2A FN3KRP NAMPT MESD ATP5F1B AHNAK2 MAPRE1 PECAM1 HEXB RPS23 CBX1 NPM1 HNRNPA2B1 LETM1 PSMA6 PSMB7 PGLS SULT1B1 PHB2 MVP GBE1 RHOC BTF3 ACTR3 HSPE1 LMNB2 NUFIP2 MARCKS LGALS3 EXOC4 HMGN1 GRPEL1 SNRNP70 DNAJC7 SEPTIN9 DPYSL3 ATP6V1H NRDC ARPC1B FKBP5 UCHL3 SRP68 KPNB1 ANXA1 ZNF428 APEX1 EMC3 TPM3 TTN CSNK1A1 API5 RAB11A MAPK1 SLC16A1 GANAB RHOA GPS1 RUVBL1 PCYT1A PHGDH SEPTIN2 YBX1 DDX3X RPL18 RAB1B YARS1 CLTA SAFB2 SRSF2 HSPA1A EHD1 FBL COMT DIABLO SEL1L UQCRC2 MLEC HSP90B1 ADSS2 SNRPA NUMA1 ETHE1 CBX3 ZNF185 ATP5F1D PSMB3 RPL4 FLNB FKBP2 TUBA1C WARS1 CEP170 RPS4Y1 FAM114A1 NSFL1C SH3GL1 MRPL49 HNRNPK EIF4B DCTN2 PXN PFKM SUCLG1 KRT2 UGGT1 MAT2B TMED7 BPNT2 DTYMK PDXDC1

Column: rmdopen-11-1-s002.xlsx-ATA_b_vs_HC-converted_alias_ENSEMBL_ID
Genes (301): IPO9 UPF1 PTRH2 METAP2 STXBP1 IQGAP1 CTNNA1 PCMT1 PDIA3 EIF2S3 DNASE1L1 PGRMC1 SERPINE1 AP2M1 ITGB3 MRPL1 IARS2 RCN3 RALA CFL2 NPEPPS YBX1 AHNAK IDE ANXA2 DDX3Y CDH5 STMN2 VPS35 PGD COPS4 GNB4 PECAM1 RUVBL1 RHOC OCIAD1 HNRNPM ITGA3 EHD1 GLUD1 UBXN4 LARP1 RPS16 SF3B4 SNRPD1 CLIC4 FUS RPL35A HNRNPH3 TXNDC17 NAGK CBX1 GFPT1 UBL5 RPS19 PPM1F MLEC ILK KPNB1 PLAA LDHA PNN TMEM43 HSPD1 PTPN1 FKBP11 CSRP1 SEPTIN2 CRIP2 RBM12 ACTB SUCLG1 ARHGDIA PPIB PSMD13 RPN2 HMGA1 SRI UBE2V2 TST ARPC2 ETHE1 EIF2B3 MGST2 CHID1 MYDGF ALDH18A1 SEL1L FLNA FAM50A CTNNB1 RPS6 RAB6C PCBP2 PCYOX1 HNRNPD SSBP1 STK24 RBFOX1 HEXB HYOU1 PSMD10 LMAN1 PCNP SHANK3 NUFIP2 FEN1 ACTG1 PLOD1 TMEM41B RABAC1 TJP1 TM9SF2 NAP1L4 RAB1B ERGIC3 PSMC4 SNRPD3 GANAB NUP98 ANPEP VAT1 VDAC3 RPS3 CHMP1A LXN MT2A PON2 ELAVL1 SSB PDLIM5 TMED1 PPP2CA RPS10 UGGT1 LGALS1 STAM WARS1 YWHAG APMAP NONO DDX3X VPS29 SEC23IP CISD1 DNAJC8 ITGAV ELOVL1 PPP1CB SNTB2 RPL22 RPL9 DDX6 PITPNA HINT1 STT3A COX5B ARPC1B NAA10 RAB1A FN3KRP SMAD3 S100A10 CRK PXN C1QBP S100A6 HNRNPA2B1 PRDX4 ESAM CORO1C SLC25A11 SF1 SAP18 HSP90B1 U2AF1 NUDC ANXA3 CLTA PLOD3 PSMD2 CYB5B PSMB3 SDF4 CKAP4 FUBP3 PRDX3 ZC3H15 RAB11A SPARC SGTA SNRNP70 RNF213 LUC7L RPS23 PFAS RPL18 PSMD1 SF3B1 PSMA5 ACTR3 HSPE1 CD44 RPS28 P4HA2 APEX1 STIM1 TTN LSM3 MVP FKBP2 TPM1 SF3A2 RAE1 KLC2 PSMD9 MPZL2 DPYSL2 TMED10 TPM2 ZNF598 RBMX RPS4Y1 TPM3 HMGN1 EIF2S1 TBCA EIF2B4 CAP1 PA2G4 ACOT7 ST13 SH3PXD2B NUDT5 NDUFA10 DAZAP1 PAFAH1B1 SEC61A1 FLNB COX6B1 MMP1 NUP155 ACIN1 NNT CORO7 MTPN SULT1B1 VAMP5 EIF6 TMED7 TAGLN2 RPA1 PFDN5 ALYREF CFL1 ECE1 ETFB PRPF40A ARCN1 DPM3 GPS1 RAB8A EPS15 ACOT2 ANXA1 PDLIM1 ORMDL2 RHOA CUL4B SPCS2 ERAP1 HNRNPK DIABLO HSPA5 NEDD8 FXR1 BSG SH3GLB1 PVR EEF1G RPL4 PLOD2 DPYSL3 EIF3B PLBD2 SNX5 NUCKS1 HDLBP MAGOH VDAC1 RPL13 ENO3 SRSF4 ADSS2 LAMP1 FUBP1 PFDN4 AK2 DNAJC3 ACTR2 XRCC5

Column: rmdopen-11-1-s002.xlsx-ATA_b_vs_HC-Gene_name
Genes (312): IQGAP1 SPARC IARS2 FXR1 ERGIC3 RUVBL1 NUCKS1 RPL4 TJP1 PRPF40A SF3A2 ALYREF APMAP KLC2 SMAD3 IPO9 PPP1CB ANXA3 S100A6 UBL5 CFL2 MMP1 NNT ELAVL1 CYB5B TMED10 PDLIM5 TTN DPM3 CAP1 EIF2S3 TOMM70 TMED1 ARHGDIA APEX1 HSP90B1 PITPNA SF3B4 COPS4 SSB TBCA RBFOX1 HNRNPD HEXB RAB1A RAB6C PFDN5 CTNNB1 NAA10 RALA PSMD9 CLIC4 SH3GLB1 HNRNPM SLC25A11 RPL18 ILK BSG VAT1 ZC3H15 SF1 ITGA3 FEN1 PA2G4 AHNAK TMEM41B RPL13 SNTB2 RPS19 ARPC2 ST13 PXN NDUFA10 ACIN1 FKBP2 PVR MRPL1 XRCC5 UBE2V2 DNASE1L1 NAP1L4 RPS10 ANXA1 LSM3 ELP1 DDX3X PTRH2 SEPTIN2 DPYSL2 SUCLG1 DPYSL3 NEDD8 NAGK PCYOX1 ACOT7 GANAB SDF4 DNAJC8 OCIAD1 TPM3 NUFIP2 IDE MTPN LAMP1 PLOD3 DAZAP1 RPS23 PFAS SSBP1 C1QBP PNN MESD ACTR3 PLOD2 PPM1F SNRPD1 PSMB3 EIF2B3 PLAA SHANK3 SPCS2 SRI TPM1 PSMD13 CBX1 AARS1 LARP1 CRIP2 FUBP1 TPM2 RAB8A DNAJC3 PSMD10 SGTA SF3B1 ACTG1 CHMP1A HNRNPA2B1 ORMDL2 STK24 PSMD1 EIF3B NUDC RAB1B RAB11A FKBP11 LGALS1 PGRMC1 U2AF1 MYDGF SEL1L PRDX4 RHOA PAFAH1B1 FLNB STIM1 YWHAG RHOC VPS35 CSRP1 RPA1 NUDT5 PFDN4 PDIA3 STT3A UGGT1 HINT1 PRDX3 HMGN1 ARPC1B METAP2 MVP EEF1G PPP2CA SAP18 MGST2 PGD ENO3 COX6B1 CRK CLTA HSPE1 SERPINE1 CTNNA1 ETHE1 MPZL2 SNRPD3 ETFB P3H1 COX5B EPS15 CUL4B TMED7 RPN2 SRSF4 ACTB CHID1 ALDH18A1 YBX1 MAGOH EHD1 FLNA ATP5F1A CDH5 HSPD1 VDAC3 S100A10 PCBP2 RPS28 HSPA5 UPF1 RPS16 NUP155 TAGLN2 CORO1C SEC61A1 DDX3Y ECE1 ERAP1 EIF2B4 LXN CISD1 CAVIN1 PCNP ACTR2 LDHA RPL9 SNRNP70 AP2M1 EIF2S1 HYOU1 PCMT1 FN3KRP ATP5MG EIF6 ADISSP GNB4 PSMC4 P4HA2 PSMA5 AK2 RAE1 VDAC1 ANPEP NONO PTPN1 NUP98 SKIC8 CKAP4 SNX5 SH3PXD2B TMEM43 FAM50A RPL22 ITGAV TM9SF2 NPEPPS FUS HNRNPH3 VPS29 ELOVL1 ACOT2 PLBD2 ADSS2 PPIB STXBP1 MT2A RBMX RPS3 ATP5F1B MLEC RNF213 CORO7 ITGB3 LMAN1 STMN2 RPS4Y1 HNRNPK FUBP3 SULT1B1 RBM12 CD44 ANXA2 ZNF598 WARS1 SEC23IP KPNB1 LUC7L GLUD1 VAMP5 ARCN1 GFPT1 PSMD2 RABAC1 PDLIM1 TST CFL1 HMGA1 DDX6 PLOD1 GPS1 ESAM DIABLO STAM TXNDC17 PON2 HDLBP UBXN4 RPL35A RPS6 PECAM1 RCN3

Column: rmdopen-11-1-s002.xlsx-ATA_a_vs_HC-converted_alias_ENSEMBL_ID
Genes (370): DCTN1 ST13 GRN RPL35A PSMB7 SH3GLB1 METAP2 CNOT12 HMGN1 PON2 DNAJC8 CKAP4 ADSS2 EZR DDX3X ANXA1 STMN2 TOP1 CTNNA1 KLC1 PRDX4 IPO9 MAT2B PRKACB LARP1 CSRP1 DIABLO HNRNPH3 RPS14 RHOC CAP1 CAV1 RPN2 EIF3B GSTO1 MAGOH LUC7L ATIC NUP98 SGTA SPATS2 PXN RCN3 NONO IFI16 HDLBP PLEC TMEM43 NUDT5 PLBD2 DDX3Y S100A6 ALYREF CD44 SNX5 ZC3H15 GPS1 KPNB1 SH3GL1 P4HA1 ENO3 EMC3 EIF6 PDXDC1 GANAB CORO7 ZNF428 DPP4 PHB2 PDLIM1 UQCRC2 STIM1 HNRNPUL2 TTN VAT1 SDCBP FLNB MYL12A CBX3 SRI RBBP7 MRPL1 NEDD8 DPYSL2 SNRPD1 PLOD1 PA2G4 HNRNPM S100A10 HNRNPC LSS NUDC VDAC3 LMAN1 KRT6A NDUFS8 AHNAK P4HA2 PRPF40A AP2M1 SULT1B1 MT2A CLIC4 RALB TBCA ECH1 PLOD3 SSB PLOD2 RALA MBOAT7 CLTA ACAD9 RBFOX1 SPECC1L CTNNB1 CRK UGP2 CDH2 CDC42BPB DPM3 FAM114A1 PHGDH CSNK1A1 HLA-B ETHE1 PSMD2 FKBP1A PPP2R2A DSTN MYDGF C1QBP HSPD1 DTYMK CISD2 RPL36A PCNP PLIN3 DAD1 SFPQ GNB4 TUBA1C PRRC2C RAB7A LAMP1 HSPE1 CDH5 CISD1 TAGLN2 LGALS1 SETD3 HACD3 UQCRH NXF1 GFPT1 PAK2 HMGB2 PTBP1 TMED7 SF1 SPCS2 SUCLG2 OCIAD1 TXNDC17 SRSF4 PYGB RCN2 ECE1 U2AF1 SUCLG1 MMRN2 SNRPD3 RPS23 FDPS XRCC5 HNRNPA1 ANPEP ARHGAP17 STK24 PCYT1A ANXA3 CACYBP SAP18 ACTR2 RPL18 LMNB2 NUCKS1 COX6B1 HMGA2 RPL26 EIF2B3 NANS PSPC1 APMAP NAA10 SRPRB HSPA5 RBMX SRSF3 SNTB2 ELAVL1 CRIP2 SSBP1 FUBP3 PSMC4 SSR4 RPS7 YWHAG SEL1L MLEC DCTN2 ACIN1 RPS10 RBM25 RPS4X RAB11A RAB8A TPP2 FUBP1 PSMD1 RBM12 RBMS1 UCHL3 STXBP1 PLAA RPL37A HNRNPA3 GCLM HSPA1A PPA1 RHOA YLPM1 EMD PRPSAP2 RAC2 PVR NRBP1 NSF DDX6 CANX CUL4B EPS15 ACTR3 IQGAP1 TJP1 UBA1 SERPINE1 DHX15 HNRNPA2B1 RPS28 C12orf57 NES SPARC RPS27 PAFAH1B1 SLC25A3 EHD1 NAGK PGD MVP PCBP1 BCAP31 CYB5B CNDP2 MAT2A SEPTIN2 MTPN RAE1 ANXA2 TOMM20 GSS PFAS STX7 CRKL RNH1 MAPRE1 RPL4 HINT1 B2M GBE1 PSMA5 ITGAV VDAC1 TARDBP HSD17B4 CALM3 MCAM DCD ARHGDIA HEXB CORO1C SMAD3 HMGA1 SF3A2 PNN TUBA1B ATP6V1H RPL22 FN3KRP APEX1 DPYSL3 IMPA1 RIC8A PRDX3 GLUD1 NPEPPS EIF2S3 FKBP2 G3BP2 LONP1 KLC2 STRAP YBX1 PGRMC1 PSMD4 PCBP2 PSMB1 TM9SF2 PPM1F CFL2 TUBA1A PCYOX1 SNRNP70 CFL1 RAB1A BAG3 HNRNPK PSMD10 TST PARK7 RPS18 ARHGDIB HYOU1 DNAJC3 MGST2 CCDC6 CLTB FAM114A2 FLOT1 SUCLA2 LSM3 LXN YTHDF3 ARCN1 PTPN1 RAB3GAP1 ESAM EIF2S1 RPS4Y1 RPLP2 RPL9 PSMB5 TMSB4X ITGA3 PSMA6 RPL13 NUCB1 CTBP1 STT3A UBE2N ARPC2 ADAR DAZAP1 ALDH18A1 TRA2B SEC61A1 TXNRD1 PSMB3 FKBP11 COX5B

Column: rmdopen-11-1-s002.xlsx-ATA_a_vs_HC-Gene_name
Genes (384): HMGN1 UBA1 PSMD1 TUBA1A PPP2R2A ZNF428 ACAD9 NUDT5 DPP4 SRPRB TMEM43 ARPC2 SULT1B1 PXN DDX3Y MAT2A SRSF4 ARCN1 SPCS2 TXNRD1 DPYSL3 RAB7A NPEPPS EMD MYL12A EIF6 NANS TST STMN2 ANXA1 RHOC HSPD1 PLEC APMAP DDX3X CALM3 HNRNPC ARHGDIA LMAN1 CLTB IMPA1 UGP2 ALYREF EIF2S1 GNB4 FN3KRP LSS CFL1 DPM3 CORO1C ANPEP DAD1 LSM3 CRIP2 RPS27 YLPM1 SETD3 PSMB5 CSRP1 PLBD2 P4HA2 RNH1 PDLIM1 HMGB2 NONO HNRNPUL2 PLOD2 TPP2 NARS1 GPS1 C12orf57 RPL35A PCBP1 OCIAD1 CDH5 SF3A2 PCBP2 SKIC8 RBM25 TUBA1C SNX5 PYGB KPNB1 CBX3 PVR CANX ARHGAP17 B2M PPM1F SEPTIN2 PGRMC1 HINT1 STX7 HDLBP SUCLG1 TOMM20 CTBP1 RPL37A PSMD10 DPYSL2 SPECC1L KRT6A RPL18 SEC61A1 ATIC NAA10 SNTB2 CAVIN1 FUBP1 UQCRC2 MGST2 GRN DTYMK ESAM ITGA3 MVP RPS23 PPA1 TTN RCN3 GBE1 LXN S100A6 EIF2B3 NEDD8 CAP1 TBCA ZC3H15 HNRNPM STRAP NXF1 PRDX3 ARHGDIB SMAD3 EIF3B PRDX4 NES HYOU1 PSMB3 RPL22 CORO7 CUL4B RPS4X NUCB1 SPARC RAB1A SUCLA2 RBFOX1 PSMB1 LONP1 NRBP1 GET3 EHD1 STT3A COX6B1 TOP1 KIFBP ACTR2 MMRN2 MT2A ECE1 SSBP1 DCTN1 HSPA5 PSMD2 ADAR PRKACB FDPS RPL13 RPL4 LARP1 PDXDC1 SUCLG2 GFPT1 ATP6V1H PLOD1 AHNAK DNAJC3 NAGK CNDP2 RBBP7 CLIC4 RPL9 DAZAP1 RPS7 DDX6 PSMA6 PCYT1A PRRC2C DSTN RPLP2 APEX1 RALA PRPSAP2 YBX1 PSMA5 KLC2 PRPF40A GANAB DCD GLUD1 PLIN3 ST13 MRPL1 AP2M1 BAG3 TMSB4X NSF RPS10 G3BP2 SSR4 RBMX IQGAP1 EIF2S3 VDAC3 UCHL3 COX5B SF1 RIC8A NUDC PARK7 GCLM XRCC5 RHOA ANXA3 RAE1 CYB5B FUBP3 CTNNB1 STK24 HNRNPA2B1 PHGDH UBE2N PFAS EZR RPS4Y1 MLEC HACD3 LMNB2 GSTO1 MAPRE1 MYDGF CD44 STXBP1 ALDH18A1 SEL1L IPO9 HMGA1 CISD2 ECH1 HNRNPA1 HNRNPH3 SNRPD1 C1QBP LAMP1 SH3GL1 SPATS2 DNAJC8 RCN2 GSS PLOD3 PTPN1 ITGAV HNRNPK CDH2 ENO3 PSMD4 HNRNPA3 CSNK1A1 IFI16 RBM12 RAB11A MAGOH PNN PAFAH1B1 RAC2 YTHDF3 ELAVL1 CACYBP TARDBP CLTA CAV1 EMC3 SFPQ NUCKS1 PSPC1 RPS18 CDC42BPB FAM114A2 SH3GLB1 ADISSP SAP18 HMGA2 U2AF1 MBOAT7 SSB NDUFS8 SRI CFL2 PCNP FLNB ANXA2 VAT1 TM9SF2 TAGLN2 YWHAG DIABLO EPRS1 MCAM SERPINE1 RAB3GAP1 RBMS1 CTNNA1 METAP2 FKBP2 HEXB ATP5F1B PLAA TRA2B RPS28 HSPA1A H1-5 LUC7L CISD1 CCDC6 HLA-B TXNDC17 PAK2 NUP98 HSPE1 CRKL MAT2B TUBA1B RPL26 FAM114A1 FKBP1A SGTA PSMB7 ADSS2 MESD RPL36A TJP1 ETHE1 BCAP31 S100A10 ACTR3 ACIN1 PSMC4 RPS14 SNRPD3 HSD17B4 RPN2 UQCRH DHX15 KLC1 FLOT1 PHB2 AARS1 SLC25A3 EPS15 CRK RAB8A LGALS1 ATP5PB CNOT12 PTBP1 PA2G4 MTPN SDCBP RALB VDAC1 SNRNP70 PCYOX1 P3H1 PON2 STIM1 DCTN2 ATP5F1A TMED7 FKBP11 SRSF3 CKAP4 P4HA1 PGD

Column: rmdopen-11-1-s002.xlsx-ACA_vs_HC-converted_alias_ENSEMBL_ID
Genes (280): CORO7 RPLP2 ESYT2 DLD RAC2 ARHGDIB RECQL ST13 ATP2A2 CLIC4 EZR DOCK9 PAFAH1B1 ACOT7 GLUD1 VAT1 PLAA UBXN4 RAB11A RPL35A UBXN1 MTPN SAR1A ATIC MPZL2 CSK YWHAG MT2A FUBP3 HNRNPA1 SUCLA2 EIF2S3 GRN SRPK1 HDGF PSMD4 SF3A2 PLOD3 U2AF1 FERMT3 PNN PXN HIBADH G3BP2 RPS26 COTL1 EDC4 KRT4 TAGLN EIF6 ARPC2 FXR1 SEPTIN2 FHL2 ILK LGALS1 STRAP CAP1 RAC1 TXNDC12 VPS25 IQGAP1 GCLM ACTR2 FN3KRP TXN ACAD9 STX7 DIABLO XPO1 SPAG9 FUBP1 ADSS2 YBX1 RCN3 PDLIM1 GDI2 ACOT13 KPNB1 NAGK ACIN1 NAP1L1 EHD4 HNRNPK NAA10 RBM8A LAMP2 HNRNPH3 PSMB3 CLTA NNT MAGOH NDUFA13 NDUFAF2 AK2 UGP2 HSPA5 UCHL3 HNRNPA2B1 PRRC2C RAB6A ACLY ECE1 RPL4 AHNAK PRKACB NCEH1 GNB4 PSMD7 RPS7 CACYBP CARS1 CFL2 CD93 CTSC ACSL3 HMGB1 RPS28 RPS4X AP3D1 KLC2 EEF1G UQCRC2 RPL13 PARP4 LARP1 EMC3 PHB1 ATP1A1 DPYSL2 TST PSMB5 NOMO1 HSPE1 ECH1 DLST SRI YTHDF3 IST1 MAPRE1 PTPN1 RPS4Y1 CBX3 NSF NUP214 TTN FAR1 SEL1L CHID1 LMNA CCDC6 PLOD2 REXO2 STIM1 ETFB SERPINE1 EPS15 VPS29 ESYT1 PSMD1 PPP3CA NUP155 ARCN1 COPS6 COX4I1 PEBP1 ELAVL1 ITGAV MCAM EIF2B3 RHOA LETM1 CCT4 EPB41L3 ANPEP UBE2V2 TMEM43 LMNB2 RHOC SNTB2 SAFB2 MVP PSMC4 DDOST FHL1 STK24 LMAN1 SMS P4HA2 GANAB HNRNPAB COX6B1 CMPK1 MTHFD1 SLC25A1 PON2 EIF4E NUCKS1 SBDS PARK7 RPL22 ARRB1 SAFB SSBP1 ITGA3 RPN2 HNRNPUL2 RBFOX1 APMAP SH3GLB1 VDAC1 DSTN IPO9 MYDGF RAB8A CAV1 HNRNPM NEDD8 PRPF40A CD59 DAZAP1 GBE1 MLEC ADAM9 SFPQ RPS16 PYCR2 PSMD2 DNAJC8 ETFA LSS TXNRD1 NXF1 NUFIP2 C1QBP PTBP1 HSPD1 SSB PHGDH NONO PSMB1 PLIN3 SUMO3 SRSF4 RAB7A S100A10 SRSF1 RPS10 AHNAK2 NAPA HYOU1 HNRNPD APP DNAJC3 TAGLN2 SCAMP3 PDIA6 HADHB ARHGAP1 HMGB2 ECHS1 NAP1L4 VDAC2 S100A6 SPCS2 DPYSL3 HADH WBP2 STIP1 CNDP2 VARS1 SSR3 LAMP1 TXNDC17 SNX5 ATP6V1G1 SSRP1 EIF3G DNAJC7 CKAP4

Column: rmdopen-11-1-s002.xlsx-ACA_vs_HC-Gene_name
Genes (287): ADSS2 NUCKS1 ELAVL1 ARHGAP1 SRSF1 CD59 CACYBP PSMD1 DLD CARS1 SAFB2 PARP4 ACIN1 COX6B1 LAMP2 PNN ATP5F1A SF3A2 LMNB2 GNB4 PARK7 ESYT1 STIP1 ATP5F1B ARCN1 SUMO3 EMC3 RPLP2 RAB6A CLTA PSMD4 PYCR2 SPCS2 HNRNPA2B1 NECTIN2 LARP1 C1QBP TRIR CBX3 PRPF40A IQGAP1 PLAA CCDC6 DPYSL2 ITGA3 NDUFA13 NCEH1 PHGDH RPS26 MAPRE1 HMGB2 ANPEP REXO2 ATP6V1G1 FN3KRP PSMB3 HNRNPAB EIF2S3 SRI SEL1L AHNAK GLUD1 SNX5 S100A6 NXF1 KPNB1 YWHAG UBE2V2 HIBADH VDAC2 YBX1 VPS25 UQCRC2 NDUFAF2 RBM8A ECHS1 FUBP3 FXR1 ACOT13 RPS4X HNRNPD RAB7A PDLIM1 GDI2 VAT1 SRPK1 CHID1 MCAM NAP1L1 RHOA HDGF MAGOH CFL2 CNDP2 SCAMP3 IST1 RPN2 SSBP1 EDC4 AHNAK2 ATP1A1 SAFB LMAN1 STX7 DIABLO EIF2B3 LSS HADHB LAMP1 STIM1 ADAM9 RPL13 COX4I1 RCN3 PLOD3 NUFIP2 RAB8A SFPQ KLC2 CSK IPO9 COTL1 GRN WBP2 PSMD7 EEF1G PHB1 RAC1 HSPE1 SMS PON2 PSMD2 DSTN DOCK9 MT2A HNRNPK DNAJC3 NNT RPL22 ETFA SLC25A1 CKAP4 ESYT2 ACTR2 FHL1 SUCLA2 ACLY RAB11A SH3GLB1 PSMB1 NSF PSMB5 CORO7 PRKACB ACSL3 U2AF1 KRT4 GCLM SEPTIN2 LGALS1 FHL2 CD93 HMGB1 CLIC4 CAV1 STK24 VDAC1 CCT4 RPS28 HNRNPH3 RPS7 TST AP3D1 HNRNPA1 SAR1A PPP3CA EIF4E DLST CAP1 AK2 ATP2A2 FUBP1 S100A10 EIF6 RPS4Y1 PRRC2C MLEC MVP LMNA PTPN1 CMPK1 EIF3G APP PLIN3 RECQL ECE1 ARPC2 SSR3 DNAJC7 VPS29 DAZAP1 MPZL2 HNRNPM TTN ST13 TAGLN2 RPS10 UCHL3 NAP1L4 PEBP1 TXN SBDS DDOST ARRB1 SSB COPS6 DNAJC8 TXNDC12 NOMO1 EPB41L3 HSPD1 FERMT3 FAR1 SNTB2 RPS16 EZR ATIC PDIA6 PSMC4 ITGAV RPL35A PXN ARHGDIB EHD4 G3BP2 HYOU1 ECH1 TXNRD1 P4HA2 TXNDC17 ETFB HNRNPUL2 SPAG9 PTBP1 NAPA GANAB MTHFD1 RPL4 PAFAH1B1 GBE1 NUP214 STING1 EPS15 NONO RAC2 ACAD9 SRSF4 VARS1 ACOT7 YTHDF3 MTPN LETM1 UGP2 MYDGF HSPA5 HADH SERPINE1 NAGK NEDD8 ILK TMEM43 APMAP STRAP SSRP1 PLOD2 TAGLN XPO1 NAA10 RBFOX1 DPYSL3 UBXN4 CTSC MCRIP1 RHOC HDGFL2 NUP155 UBXN1

Column: rmdopen-11-1-s003.xlsx-ATA_b_vs_HC-geneID; rmdopen-11-1-s003.xlsx-ATA_b_vs_HC-symbol
Genes (143): DBI CD9 ATF6 S100A6 SEM1 DUSP23 SF3B1 CCN1 SMARCA4 MGA SH3BP5L NEMF TSEN34 UPF3A ARL8A CTDNEP1 SLC2A4RG TRMT112 SBF1 UBL5 LAMTOR5 ESF1 CLIP1 LARS1 TSNAX JMJD1C MARCHF7 CREM RBBP6 MGARP RNF145 ACTR1B TMTC3 KIAA0930 LOXL2 AP2S1 APH1A ITPRID2 ATP11A SPTAN1 USP15 RPLP1 LAPTM4A MRPL41 GDF15 PLRG1 TASOR2 RPS29 AP3B1 TENM3 DYNC1H1 UBALD2 IFFO2 ZNF518B BOK SOX17 NSFL1C SAMD4A FASN XPO4 PHF23 LMAN2 CAMSAP2 NOL8 H3-3B EXOC6 SEC62 TAGLN2 TMED9 SMC6 PPP2CB R3HDM4 RNF6 AKT2 DUSP22 RPS15 FRMD8 MAFG HINT1 RPL41 SERPINH1 ZFC3H1 SETX NCOR1 LUC7L3 CHCHD2 GPAA1 RNF19A CCDC82 B4GAT1 PRP4K MAF1 DPYSL3 SUCO SKIC3 DOCK4 TBCA MIF ANGPT2 UBE2I LMNA TRIP11 ACTN4 LYPLA2 RPL18 PLXNA4 DNAJB1 THOC2 PEA15 EPHA2 ATP5IF1 USP53 MDN1 CDC37 MPHOSPH10 RPS20 CPNE1 COX6C RAB5C ATP5MJ RPS3 INPPL1 CHMP4B NEK6 SBNO1 NOP58 NBAS GORASP2 BAZ1A RALY IRF2BPL PCM1 HSPA1A GON4L SLC43A2 BBC3 ATP5MG KCTD20 GANAB YME1L1 RPL27A BOD1L1 GIPC1

Column: rmdopen-11-1-s004.xlsx-ATA_vs_HC-initial_alias
Genes (388): NSDHL EEF1D PSMD1 GRHPR RPSA LSS CPT1A KRT78 HSP90AA1 UCHL1 UBA3 UBA1 RPL10A H2BC9 CACYBP PA2G4 PHPT1 IKBIP CLINT1 TRIM22 FAU ARPC2 H2AC14 CSTB RPL38 DDX46 DCXR HIP1R ANXA1 AKR1B1 WBP2 RPS12 EPPK1 NSF METAP2 RPS21 SNRPC TPM2 DPM3 GALE GLG1 MAPK3 PLS3 EIF6 XRCC6 CSTA MTX2 C3 ITIH3 HPRT1 UBE2K RPL12 RPS7 RANGAP1 MBNL1 ACTN4 TM9SF2 CIAPIN1 GALNT1 ENO1 RHOG TAGLN2 CNN3 SRP9 SCP2 PGAM1 PNP ARHGDIA PSMC1 GC BPNT1 PYCR1 PTPN1 ABHD10 CAT ANP32A ELOC NIBAN2 TRIOBP HEBP1 CIRBP SUCLG2 VCL DDT WWTR1 DDB2 NDUFB10 APMAP FN1 HSP90AB1 RPS3A P3H1 SARS1 GTF2I HBA1 AP2M1 SPTLC1 HSPA8 RBM12 PBXIP1 YTHDF3 GDI2 TMEM109 PDIA4 GSTP1 MAGOH SRM ABCD3 EMC1 TUBB3 DHCR7 EDIL3 CCT6B THYN1 RHOA HARS1 PLCG1 EEF2 CAPZA1 CAPZB PSMB2 PFKP SH3BGRL3 ILF3 RPLP0 SAFB MAPRE1 MIF EIF5A CARM1 G3BP2 UFM1 SLC25A11 MYL12A CCT5 HNRNPF EPB41L3 AP1B1 MAP1S PRDX5 FLNB SUCLA2 CCT6A PEPD DAD1 AHCY EIF2S1 COX4I1 NUDT21 RPS25 CDH5 NACA RAB8B IQGAP1 AP2A1 TPI1 AFG3L2 AP2B1 ACP1 STOML2 COL4A2 MLEC RPL18 NSUN2 TSPO TCP1 HSPA5 SEC62 TKT ACOT9 LXN SEC23IP HNRNPD PRDX2 BLVRA AP3S1 CZIB PFKM TGM2 ECE1 CCT7 EZR SNAP23 ACTR2 SEPTIN2 SF1 EHD3 RPL27A CANX AFP MCM4 EEF1G MVP ILF2 ATP5PB NPEPPS SLC25A3 AP2S1 PSMC3 GAPDH SMARCC2 PRKAR2B HRAS PSMA4 TUFM STT3A H3C13 VAT1 DKC1 TPM3 HSPG2 FDXR AHSG DNAJC10 WDFY1 CTSB STAM MAP2K1 DPP3 H3-7 TPM4 ANXA6 H2AC21 PSMD4 DDX17 SAR1A LRPPRC RPL9 NUCB2 ITIH2 EIF3B DDB1 H2AX CTSD CLTC CYB5R1 LTF DCD EEF1A1 EFHD2 H2AC6 PSMA6 CAPN1 NME1 PRDX6 TXNDC17 UCHL3 SND1 EIF3F AP2A2 ATP5PD CLIC4 A2M MYH10 ARPC3 RPS16 CLIC1 SRSF7 HMGB1 CCT2 PSMA7 DCTN2 ERGIC3 RACK1 GPX4 PFDN1 PML ACTR3 PPP5C HNRNPR TPP2 UQCRC2 PRKACA LGALS3 LRRC47 GFPT1 ENO2 RSU1 SFN RPS15A ANXA5 PDLIM7 RPS3 ETFA CFL2 NME2 VWF RHOC GMPPA S100A6 ANXA2 WARS1 CAVIN1 PGM2 RAC3 NASP YWHAE ELAVL1 SNRPB2 PGD USP14 VPS35 RAI14 KRT13 EIF4A1 MBOAT7 PPIA FKBP3 SLC25A1 MDH1 NIPSNAP3A ASPH ALDH1A1 APOC3 EHD1 SUCLG1 ATP2A2 SNRPD1 ATXN2 TIAL1 COL4A1 MAT2A SERPINE1 RBM8A PLAA RPS19 PARP1 SNRPA1 VAMP3 RBM25 RAN MYL6 NUCB1 TALDO1 AKAP12 ZFPL1 CALM1 BSG H2BC21 PLG ALDH7A1 API5 DDX5 ATP6V0D1 GOT1 SPRR1B SNU13 GALNT2 MYH14 FEN1 EEF1B2 TBCA COL1A2 PEBP1 RPL27 TPM1 TXNRD1 BAG3 SYNCRIP RNH1 RAD23A HGS OTUB1 SRSF1 APOE PSMF1 VCP LMF2 LDHB H2AC7 ERGIC1 ACO1 ALB LAMC1 ACTN1 PARVA EIF3G STRAP PFN1 CCT4 TPT1 ECPAS CHMP4B THBS1 UFD1 MYH9 TECR SERPINB9

Column: rmdopen-11-1-s004.xlsx-ATA_vs_HC-converted_alias_ENSEMBL_ID
Genes (387): SAFB RPS12 AKR1B1 SNRPC FEN1 ABCD3 DAD1 H2AX UBA3 IQGAP1 HNRNPD LRRC47 GSTP1 PSMC1 FKBP3 RPS16 RPSA ALDH7A1 TUFM DDX5 SUCLG1 PGM2 H2AC7 NSF ILF3 CALM1 OTUB1 THYN1 CLINT1 SARS1 DDX17 CNN3 AFP PRKAR2B SUCLG2 DDB2 CYB5R1 TECR SF1 CIAPIN1 UQCRC2 PSMC3 EEF1D VPS35 PSMA4 TPP2 PBXIP1 ARPC3 KRT13 SLC25A3 EEF2 MYH14 COL4A1 EIF3F SPRR1B ALDH1A1 CAPN1 PSMA7 MAGOH AP1B1 H2AC14 TM9SF2 ENO2 YTHDF3 MAT2A RAB8B RPLP0 MDH1 UCHL1 TRIM22 H2BC9 LMF2 HRAS EIF6 PYCR1 NPEPPS AP2A2 CACYBP ITIH3 MAPRE1 SEPTIN2 GC PDIA4 ECPAS P3H1 NIBAN2 CIRBP PA2G4 ARHGDIA PLAA NSUN2 MAP2K1 LAMC1 RPL9 RNH1 ETFA RPS19 RBM12 TUBB3 PTPN1 GALNT1 COX4I1 SERPINE1 WWTR1 SAR1A DDB1 GDI2 UFM1 MTX2 RPS7 HEBP1 PSMD1 SNRPB2 SPTLC1 CCT5 KRT78 HMGB1 SNU13 FAU HSPA5 TGM2 HIP1R LTF CLIC4 IKBIP RSU1 CPT1A TMEM109 CZIB H3-7 MBOAT7 NUCB1 RPS3 HPRT1 GFPT1 TXNRD1 RPS25 RPL27A RPS21 NUDT21 PSMB2 WARS1 CCT2 CFL2 GPX4 PGAM1 PRDX2 ATXN2 CCT4 CARM1 MCM4 TAGLN2 ANXA6 PRDX5 EIF2S1 UBE2K RHOA SLC25A11 UBA1 VAMP3 TPT1 ELOC VCL ATP5PD TKT TALDO1 TSPO CCT6A SYNCRIP LGALS3 SUCLA2 GALE APOC3 SEC23IP HSP90AA1 PHPT1 RBM25 AHCY CAVIN1 MYH9 EEF1G STOML2 PFN1 RHOG LSS LRPPRC YWHAE AP2M1 C3 APMAP PFKM STRAP CCT6B EPPK1 PGD ACTN4 PLG DCD DDX46 ANXA2 PDLIM7 AKAP12 STAM TPM2 HSP90AB1 H2BC21 HGS CLTC PPP5C SNAP23 SCP2 SND1 PEPD DNAJC10 APOE NUCB2 PARVA HNRNPF PLS3 ANP32A LDHB RAC3 PFDN1 NSDHL STT3A RPL10A EZR CAPZA1 H2AC21 EEF1A1 DPM3 CTSD ASPH PRKACA GOT1 MYL12A A2M MLEC TCP1 GRHPR DKC1 ABHD10 NIPSNAP3A SRP9 BSG ATP2A2 NME2 RAI14 PEBP1 HNRNPR ITIH2 PSMD4 G3BP2 COL1A2 EDIL3 CCT7 SFN RPS3A THBS1 RACK1 VCP ACOT9 MIF DCXR TPM4 EHD1 METAP2 HARS1 EIF5A DPP3 AFG3L2 AP2B1 FN1 FLNB MAP1S ATP5PB CHMP4B ALB TPM3 ERGIC1 CDH5 SMARCC2 PARP1 NME1 ENO1 ACP1 PNP MYH10 RPL38 HSPA8 EIF4A1 HBA1 HSPG2 TPM1 WBP2 NDUFB10 SERPINB9 ACTN1 MBNL1 CLIC1 GTF2I DCTN2 AP2A1 GAPDH SRSF1 RAD23A CAPZB SNRPA1 H2AC6 EIF3B GALNT2 VAT1 TRIOBP ACTR2 SEC62 BPNT1 USP14 CANX TPI1 EIF3G RPL12 PLCG1 PFKP PRDX6 ANXA5 EFHD2 UCHL3 LXN EPB41L3 SH3BGRL3 RPS15A TIAL1 GMPPA ILF2 NACA ATP6V0D1 RPL27 API5 TXNDC17 DHCR7 RANGAP1 EMC1 TBCA MYL6 GLG1 RPL18 ECE1 RBM8A ZFPL1 ELAVL1 PSMA6 SRSF7 EHD3 COL4A2 CSTB RHOC BAG3 ARPC2 BLVRA PML H3C13 ACTR3 XRCC6 CSTA WDFY1 SRM PPIA AP3S1 DDT NASP ANXA1 S100A6 FDXR MVP VWF AP2S1 CTSB CAT AHSG ACO1 UFD1 MAPK3 PSMF1 ERGIC3 EEF1B2 SLC25A1 SNRPD1

Column: rmdopen-11-1-s004.xlsx-ATA_vs_HC-Protein_name
Genes (213): ZFPL1 FN1 PRDX2 ILF2 DAD1 PFDN1 LXN HARS1 VCL CLIC1 EIF3B GMPPA ECE1 SCP2 EMC1 S100A6 AP3S1 EPPK1 PPIA APOC3 WDFY1 RACK1 MYH14 NUCB1 TECR HNRNPD LAMC1 H2AX PLCG1 CCN6 FEN1 UCHL3 DCTN2 THYN1 MYH10 APMAP GALE EEF1G MYH9 UCHL1 HIP1R B3GALT4 RHOG DCXR NACA UQCRC2 RHOC ACTN4 EHD3 SCN2A ITIH2 TIAL1 PML LSS CAPZB ILF3 SRSF1 MCM4 BPNT1 DHCR7 ACTN1 SEC62 ASPH HPRT1 EIF3F SERPINE1 DPM3 GTF2I SPAG1 PARVA PSMD4 NASP EEF2 AP2M1 MVP SND1 TGM2 RBM25 UFD1 STT3A AFP HGS RBM8A VAMP3 FKBP3 TPT1 ACOT9 HNRNPF CARM1 RHOA PSMF1 PRDX6 MAP1S SNRPD1 MAP2 DCD DDX5 UBA1 P3H1 XRCC6 EEF1B2 HMGB1 ATXN2 DDX46 OTUB1 BAG3 ETFA WWTR1 IKBIP TPP2 NUDT21 ATP5PD MYL6 TBCA PEBP1 VWF HNRNPR LDHB GFPT1 EEF1A1 CPT1A STAM TYRP1 SRSF7 PGAM1 PDIA4 AP2S1 TSPO AP2A1 DKC1 SAR1A PRDX5 RBM12 API5 NSDHL PGM2 DPP3 NSUN2 GRHPR HEBP1 CLINT1 PSMD1 EFHD2 TPM4 AHSG ABCD2 RAC3 CZIB GSTP1 NME2 CCT6A CALM1 MBNL1 AP2A2 PARP1 RBM5 MT-CYB EDIL3 VAT1 ECPAS UFM1 STRAP PEPD ELAVL1 ANXA2 MIF AP2B1 FLNB PPP5C G3BP2 ANXA6 TUFM CLIC4 TXNRD1 AP1B1 WBP2 CNN3 NME1 APOE RAI14 EHD1 PHPT1 NUCB2 DDX17 AHCY SAFB ARPC3 MBOAT7 UBA3 CIRBP ANXA5 MLEC CENPU DDB1 EIF3G ANXA1 LMF2 TKT ABCD3 DDB2 RSU1 KIFAP3 ELOC MTX2 ITIH3 GPX4 VPS35 ARPC2 TRIOBP RAB8B UBE2K NSF PA2G4
